Paper: PMC11899986
Source: Rummagene, which extracts columns of genes from supplementary tables. Genes are given as human symbols even where the study used another organism, and not in the table's order.

Column: ijms-26-01916.nxml-Table_1-miRNAs
Genes (6): TGFB2, GSK3B, SATB2, NLRP3, BRCA1, EI24
